Gene lists read by software from the paper's tables and supplementary files (Rummagene). Names were converted to human gene symbols, whatever the organism studied; row order is not kept.

Genes (7): BRAF, CFTR, IL2RA, KRAS, ERBB2, ALK, CCR5
Column: v1.xml-Table_1-Gene_s

Genes (5): TPMT, SLCO1B1, CYP2D6, HLA-B, CYP2C19
Column: v1.xml-Table_2-Gene_s

Paper: PMC3697735
